Source: Rummagene, which extracts columns of genes from supplementary tables. Genes are given as human symbols even where the study used another organism, and not in the table's order.

Genes (10): GNA11, GNAQ, HRH1, ISL1, NTRK1, POU4F1, PRPH, SCN11A, SCN9A, TRPV1
Column: 41598_2024_82549_MOESM1_ESM.docx-0-Gene

Paper: PMC11682095
